Gene lists read by software from the paper's tables and supplementary files (Rummagene). Names were converted to human gene symbols, whatever the organism studied; row order is not kept.

Genes (771): ABCF1, ACKR2, ACKR4, ACO2, ACTB, ACVR1C, ACVR2A, ACVR2B, ADA, ADGRE1, AIM2, ALAS1, ALCAM, AMIGO1, AMIGO2, AMIGO3, ANGPT1, ANGPT2, ANGPT4, ANOS1, AOC3, ARG1, ARG2, BATF3, BCAM, BCAN, BECN1, BGN, BID, BMPR1A, BMPR1B, BMPR2, BST2, C3, C5, CADM1, CADM2, CADM3, CADM4, CALR, CANX, CARD11, CASP1, CASP3, CASP4, CCL1, CCL11, CCL13, CCL14, CCL15, CCL16, CCL17, CCL18, CCL19, CCL2, CCL20, CCL21, CCL22, CCL23, CCL24, CCL25, CCL26, CCL27, CCL28, CCL3, CCL4, CCL5, CCL7, CCL8, CCN1, CCR1, CCR10, CCR2, CCR3, CCR4, CCR5, CCR6, CCR7, CCR8, CD109, CD14, CD19, CD1A, CD1B, CD1C, CD1D, CD1E, CD200, CD200R1, CD209, CD22, CD244, CD247, CD274, CD28, CD34, CD3D, CD3E, CD3G, CD4, CD40, CD40LG, CD44, CD48, CD68, CD70, CD72, CD74, CD79A, CD79B, CD80, CD81, CD86, CD8A, CD8B, CDH1, CDH2, CDH3, CEACAM1, CEACAM16, CEACAM19, CEACAM20, CEACAM21, CEACAM3, CEACAM4, CEACAM5, CEACAM6, CEACAM7, CEACAM8, CELA1, CERCAM, CERK, CHIT1, CHL1, CHUK, CIITA, CKLF, CLEC4E, CLEC4M, CLEC6A, CLEC7A, CLTC, CMA1, COX5A, CR1, CR2, CRADD, CRP, CSF1R, CSRP1, CTLA4, CTNNB1, CTSB, CTSE, CTSG, CTSL, CTSS, CTSV, CX3CL1, CX3CR1, CXCL1, CXCL10, CXCL11, CXCL12, CXCL13, CXCL14, CXCL16, CXCL17, CXCL2, CXCL3, CXCL5, CXCL6, CXCL8, CXCL9, CXCR1, CXCR2, CXCR4, CXCR6, CYBA, CYBB, CYCS, CYLD, DAXX, DDR1, DDR2, DDX17, DDX60, DES, DHX58, DIPK1B, DKK2, DLL4, DSCAM, DSTYK, ECD, ECM1, ECM2, EDN1, EDN2, EDN3, EED, EFEMP1, EFEMP2, EFNA1, EFNA2, EFNA3, EFNA4, EFNA5, EFNB1, EFNB2, EFNB3, EGR1, EPHA1, EPHA10, EPHA2, EPHA3, EPHA4, EPHA5, EPHA6, EPHA7, EPHB1, EPHB2, EPHB3, EPHB4, EPHB6, ERAP1, ERAP2, ESAM, F11R, F2R, F2RL1, FADD, FAP, FAS, FASLG, FCER1G, FCGR2B, FCGR3A, FCGRT, FCN2, FGF10, FGF2, FGFR1, FGFR2, FGFR3, FGFR4, FGFRL1, FLT1, FLT3, FLT4, FREM1, FREM2, FURIN, G6PD, GAPDH, GFI1, GNLY, GPC1, GPX1, GRAP2, GRN, GUSB, GZMA, GZMB, GZMK, HAVCR2, HCK, HEPACAM, HFE, HGF, HLA-A, HLA-B, HLA-C, HLA-DMA, HLA-DMB, HLA-DOA, HLA-DOB, HLA-DPA1, HLA-DPB1, HLA-DQA1, HLA-DQA2, HLA-DQB1, HLA-DRA, HLA-DRB1, HLA-E, HLA-F, HLA-G, HPRT1, HSP90AA1, HSPA1A, ICAM1, ICAM2, ICAM3, ICAM4, ICAM5, ICOS, ICOSLG, IDH1, IDH3A, IDO1, IFI30, IFIH1, IFIT1, IFIT1B, IFIT2, IFIT3, IFITM1, IFNA1, IFNA10, IFNA14, IFNA16, IFNA2, IFNA21, IFNA5, IFNA6, IFNA7, IFNAR1, IFNAR2, IFNB1, IFNE, IFNG, IFNGR1, IFNGR2, IFNK, IFNL1, IFNL2, IFNLR1, IFNW1, IGF1R, IGF2R, IKBKB, IKBKE, IKBKG, IKZF1, IL10, IL10RA, IL10RB, IL11, IL11RA, IL12A, IL12B, IL12RB1, IL12RB2, IL13, IL13RA1, IL13RA2, IL15, IL15RA, IL16, IL17C, IL17D, IL17F, IL17RA, IL17RC, IL17RD, IL17RE, IL18, IL18BP, IL18R1, IL18RAP, IL1A, IL1B, IL1R1, IL1R2, IL1RAP, IL1RN, IL2, IL20, IL20RA, IL20RB, IL21, IL21R, IL22, IL22RA1, IL23A, IL23R, IL24, IL25, IL26, IL27, IL27RA, IL2RA, IL2RB, IL2RG, IL3, IL31, IL31RA, IL32, IL33, IL33R, IL34, IL36A, IL36B, IL36G, IL36R, IL36RN, IL37, IL38, IL3RA, IL4R, IL5, IL5RA, IL6, IL6R, IL6ST, IL7, IL7R, IL9, IL9R, INSR, IRAK1, IRAK3, IREB2, IRF1, IRF2, IRF3, IRF4, IRF5, IRF6, IRF7, IRF8, IRF9, ITGAE, ITGAL, ITGAM, ITGAV, ITGAX, ITGB2, ITK, JAM2, JAM3, JAML, KDR, KIT, L1CAM, LAG3, LBP, LCK, LCP2, LDHA, LEP, LEPR, LIFR, LILRB3, LIMS1, LMBR1, LPA, LRP1, LRRK1, LRRK2, LTA, LTBP1, LTBR, LUM, LY75, LY96, MADCAM1, MALT1, MAP3K14, MAP3K8, MARCO, MCAM, MET, MIA, MICA, MICB, MIEF1, MIF, MITF, MLNR, MMD2, MMP1, MMP11, MMP12, MMP13, MMP14, MMP15, MMP19, MMP2, MMP20, MMP21, MMP28, MMP3, MMP7, MMP8, MMP9, MPL, MR1, MSR1, MUC4, MUC5AC, MYD88, NAIP, NCAM1, NCAM2, NCAN, NCR1, NDUFS3, NFAT5, NFATC1, NFATC2, NFATC3, NFATC4, NFKB1, NFKBIA, NFKBIB, NFKBIE, NFKBIZ, NFYA, NFYB, NFYC, NKIRAS1, NKIRAS2, NKRF, NLRC3, NLRC4, NLRP1, NLRP10, NLRP12, NLRP13, NLRP2, NLRP3, NLRP4, NLRP6, NLRP7, NLRP8, NLRP9, NOD1, NOD2, NOS1, NOS2, NOTCH1, NOTCH2, NRCAM, NRP1, NRP2, OGDHL, OGFR, OLR1, P4HA1, P4HA2, P4HB, PDCD1, PDCD1LG2, PDGFRA, PDGFRB, PDIA2, PDIA3, PECAM1, PGK1, PGLYRP1, PGLYRP2, PGLYRP3, PGLYRP4, PJA1, PLA2G2A, PLAAT4, PLAU, PLAUR, PLOD1, PLOD2, PLOD3, POLR1B, POLR2A, PPARG, PPARGC1A, PPBP, PPIA, PRF1, PROCR, PSMB10, PSMB8, PSMB9, PSME1, PSME2, PSME3, PTAFR, PTEN, PTGS2, PTK2, PTPRC, PTX3, PYCARD, PYDC1, RAC2, RARA, RARB, RARG, RBP5, REG3G, RELA, RELB, RFX5, RIGI, ROBO1, ROBO2, ROBO3, RPL19, RPLP0, RXFP1, S100A1, S100A10, S100A11, S100A12, S100A13, S100A14, S100A2, S100A3, S100A5, S100A6, S100A7, S100A7A, S100A8, S100A9, S100B, S100P, S100Z, S1PR1, S1PR2, SAA1, SAA2, SDC1, SDC2, SDC3, SDC4, SDHA, SDK1, SELL, SELP, SEMA3A, SEMA3B, SEMA3C, SEMA3D, SEMA3E, SEMA3F, SEMA3G, SEMA4A, SEMA4B, SEMA4C, SEMA4D, SEMA4F, SEMA4G, SEMA5A, SEMA5B, SEMA6A, SEMA6B, SEMA6C, SEMA6D, SEMA7A, SIGLEC14, SIX2, SKIC2, SLAMF1, SLAMF6, SLAMF7, SLIT1, SLIT2, SLPI, SMAD3, SMAGP, SMURF2, SOCS1, SOCS3, SOD1, SORT1, SP1, SPI1, SPN, SSTR1, SSTR2, STAT1, STAT3, SYK, TACR1, TAFA1, TAFA2, TAFA3, TAFA4, TANK, TAP1, TAP2, TAPBP, TAPBPL, TBP, TCF4, TCF7L2, TEC, TEK, TGFB1, TGFBR1, TGFBR2, TGFBR3, THAP12, THBS1, THRA, THRB, TICAM1, TICAM2, TIE1, TIMP1, TIMP2, TIMP3, TIMP4, TK2, TLR1, TLR10, TLR2, TLR3, TLR4, TLR5, TLR6, TLR7, TLR8, TLR9, TNF, TNFAIP3, TNFRSF10A, TNFRSF10B, TNFRSF10C, TNFRSF10D, TNFRSF11A, TNFRSF11B, TNFRSF12A, TNFRSF13B, TNFRSF13C, TNFRSF14, TNFRSF17, TNFRSF18, TNFRSF19, TNFRSF1A, TNFRSF1B, TNFRSF21, TNFRSF25, TNFRSF4, TNFRSF6B, TNFRSF8, TNFRSF9, TNFSF10, TNFSF11, TNFSF12, TNFSF13, TNFSF13B, TNFSF14, TNFSF15, TNFSF18, TNFSF4, TNFSF8, TNFSF9, TP53, TRAF3, TRIM22, TRIM27, TRIM46, TRIM5, TRIM69, TRPC4AP, TUBB, UBR1, UBXN1, ULBP1, ULBP2, VCAM1, VCAN, VEGFA, VIM, VTN, WNT5A, XCL1, XCR1, ZAP70, ZC3HAV1
Column: 41525_2017_13_MOESM4_ESM.xlsx-Table_S7-Unnamed_1; 41525_2017_13_MOESM4_ESM.xlsx-Table_S7-Unnamed_11; 41525_2017_13_MOESM4_ESM.xlsx-Table_S7-Unnamed_14; 41525_2017_13_MOESM4_ESM.xlsx-Table_S7-Unnamed_23; 41525_2017_13_MOESM4_ESM.xlsx-Table_S7-Unnamed_28; and 4 more
Caption: treated with targeted therapy and immune checkpoint blockade, respectively (Fig. 1a, b, Supplementary Table **S1A-B**)  Supplemental Tables S1-S7

Genes (767): ABCF1, ACO2, ACTB, ACVR1C, ACVR2A, ACVR2B, ADA, ADGRE1, AIM2, ALAS1, ALCAM, AMIGO1, AMIGO2, AMIGO3, ANGPT1, ANGPT2, ANGPT4, ANOS1, AOC3, ARG1, ARG2, B2M, BATF3, BCAM, BCAN, BECN1, BGN, BID, BMPR1A, BMPR1B, BMPR2, BST2, C3, C5, CADM1, CADM2, CADM3, CADM4, CALR, CANX, CARD11, CASP1, CASP3, CASP4, CCL1, CCL11, CCL13, CCL14, CCL15, CCL16, CCL17, CCL18, CCL19, CCL2, CCL20, CCL21, CCL22, CCL23, CCL24, CCL25, CCL26, CCL27, CCL28, CCL3, CCL4, CCL5, CCL7, CCL8, CCN1, CCR1, CCR10, CCR2, CCR3, CCR4, CCR5, CCR6, CCR7, CCR8, CD109, CD14, CD19, CD1A, CD1B, CD1C, CD1D, CD1E, CD200, CD200R1, CD209, CD22, CD244, CD247, CD274, CD28, CD34, CD3D, CD3E, CD3G, CD4, CD40, CD40LG, CD44, CD48, CD68, CD70, CD72, CD74, CD79A, CD79B, CD80, CD81, CD86, CD8A, CD8B, CDH1, CDH2, CDH3, CEACAM1, CEACAM16, CEACAM19, CEACAM20, CEACAM21, CEACAM3, CEACAM4, CEACAM5, CEACAM6, CEACAM7, CEACAM8, CELA1, CERCAM, CERK, CHIT1, CHL1, CHUK, CIITA, CKLF, CLEC4E, CLEC4M, CLEC6A, CLEC7A, CLTC, CMA1, COX5A, CR1, CR2, CRADD, CRP, CSF1R, CSRP1, CTLA4, CTNNB1, CTSB, CTSE, CTSG, CTSL, CTSS, CTSV, CX3CL1, CX3CR1, CXCL1, CXCL10, CXCL11, CXCL12, CXCL13, CXCL14, CXCL16, CXCL17, CXCL2, CXCL3, CXCL5, CXCL6, CXCL8, CXCL9, CXCR2, CXCR4, CXCR6, CYBA, CYBB, CYCS, CYLD, DAXX, DDR1, DDR2, DDX17, DDX60, DES, DHX58, DIPK1B, DKK2, DLL4, DSCAM, DSTYK, ECD, ECM1, ECM2, EDN1, EDN2, EDN3, EED, EFEMP1, EFEMP2, EFNA1, EFNA2, EFNA3, EFNA4, EFNA5, EFNB1, EFNB2, EFNB3, EGR1, EPHA1, EPHA10, EPHA2, EPHA3, EPHA4, EPHA5, EPHA6, EPHA7, EPHB1, EPHB2, EPHB3, EPHB4, EPHB6, ERAP1, ERAP2, ESAM, F11R, F2R, F2RL1, FADD, FAP, FAS, FASLG, FCER1G, FCGR2B, FCGR3A, FCGRT, FCN2, FGF10, FGF2, FGFR1, FGFR2, FGFR3, FGFR4, FGFRL1, FLT1, FLT3, FLT4, FREM1, FREM2, FURIN, G6PD, GAPDH, GFI1, GNLY, GPC1, GRAP2, GRN, GUSB, GZMA, GZMB, GZMK, HAVCR2, HCK, HEPACAM, HFE, HGF, HLA-A, HLA-B, HLA-C, HLA-DMA, HLA-DMB, HLA-DOA, HLA-DOB, HLA-DPA1, HLA-DPB1, HLA-DQA1, HLA-DQA2, HLA-DQB1, HLA-DRA, HLA-DRB1, HLA-E, HLA-F, HLA-G, HPRT1, HSP90AA1, HSPA1A, ICAM1, ICAM2, ICAM3, ICAM4, ICAM5, ICOS, ICOSLG, IDH1, IDH3A, IDO1, IFI30, IFIH1, IFIT1, IFIT1B, IFIT2, IFIT3, IFITM1, IFNA1, IFNA10, IFNA14, IFNA16, IFNA2, IFNA21, IFNA5, IFNA6, IFNA7, IFNAR1, IFNAR2, IFNB1, IFNE, IFNG, IFNGR1, IFNGR2, IFNK, IFNL1, IFNL2, IFNLR1, IFNW1, IGF1R, IGF2R, IKBKB, IKBKE, IKBKG, IKZF1, IL10, IL10RA, IL10RB, IL11, IL11RA, IL12A, IL12B, IL12RB1, IL12RB2, IL13, IL13RA1, IL13RA2, IL15, IL15RA, IL16, IL17C, IL17D, IL17F, IL17RA, IL17RC, IL17RD, IL17RE, IL18, IL18BP, IL18R1, IL18RAP, IL1A, IL1B, IL1R1, IL1R2, IL1RAP, IL1RN, IL2, IL20, IL20RA, IL20RB, IL21, IL21R, IL22, IL22RA1, IL23A, IL23R, IL24, IL25, IL26, IL27, IL27RA, IL2RA, IL2RB, IL2RG, IL3, IL31, IL31RA, IL32, IL33, IL33R, IL34, IL36A, IL36B, IL36G, IL36R, IL36RN, IL37, IL38, IL3RA, IL4R, IL5, IL5RA, IL6, IL6R, IL6ST, IL7, IL7R, IL9, IL9R, INSR, IRAK1, IRAK3, IREB2, IRF1, IRF2, IRF3, IRF4, IRF5, IRF6, IRF7, IRF8, IRF9, ITGAE, ITGAL, ITGAM, ITGAV, ITGAX, ITGB2, ITK, JAM2, JAM3, JAML, KDR, KIT, L1CAM, LAG3, LBP, LCK, LCP2, LDHA, LEP, LEPR, LIFR, LILRB3, LIMS1, LMBR1, LPA, LRP1, LRRK1, LRRK2, LTA, LTBP1, LTBR, LUM, LY75, LY96, MADCAM1, MALT1, MAP3K14, MAP3K8, MARCO, MCAM, MET, MICA, MICB, MIEF1, MIF, MITF, MLNR, MMD2, MMP1, MMP11, MMP12, MMP13, MMP14, MMP15, MMP19, MMP2, MMP20, MMP21, MMP28, MMP3, MMP7, MMP8, MMP9, MPL, MR1, MSR1, MUC4, MUC5AC, MYD88, NAIP, NCAM1, NCAM2, NCAN, NCR1, NDUFS3, NFAT5, NFATC1, NFATC2, NFATC3, NFATC4, NFKB1, NFKBIA, NFKBIB, NFKBIE, NFKBIZ, NFYA, NFYB, NFYC, NKIRAS1, NKIRAS2, NKRF, NLRC3, NLRC4, NLRP1, NLRP10, NLRP12, NLRP13, NLRP2, NLRP3, NLRP4, NLRP6, NLRP7, NLRP8, NLRP9, NOD1, NOD2, NOS1, NOS2, NOTCH1, NOTCH2, NRCAM, NRP1, NRP2, OGDHL, OGFR, OLR1, P4HA1, P4HA2, P4HB, PDCD1, PDCD1LG2, PDGFRA, PDGFRB, PDIA2, PDIA3, PECAM1, PGK1, PGLYRP1, PGLYRP2, PGLYRP3, PGLYRP4, PJA1, PLA2G2A, PLAAT4, PLAU, PLAUR, PLOD1, PLOD2, PLOD3, POLR1B, POLR2A, PPARG, PPARGC1A, PPBP, PPIA, PRF1, PROCR, PSMB10, PSMB8, PSMB9, PSME1, PSME2, PSME3, PTAFR, PTEN, PTGS2, PTK2, PTPRC, PTX3, PYCARD, PYDC1, RAC2, RARA, RARB, RARG, RBP5, REG3G, RELA, RELB, RFX5, RIGI, ROBO1, ROBO2, ROBO3, RPL19, RPLP0, RXFP1, S100A1, S100A10, S100A11, S100A12, S100A13, S100A14, S100A2, S100A3, S100A5, S100A6, S100A7, S100A7A, S100A8, S100A9, S100B, S100P, S100Z, S1PR1, S1PR2, SAA1, SAA2, SDC1, SDC2, SDC3, SDC4, SDHA, SDK1, SELL, SEMA3A, SEMA3B, SEMA3C, SEMA3D, SEMA3E, SEMA3F, SEMA3G, SEMA4A, SEMA4B, SEMA4C, SEMA4D, SEMA4F, SEMA4G, SEMA5A, SEMA5B, SEMA6A, SEMA6B, SEMA6C, SEMA6D, SEMA7A, SIGLEC14, SIX2, SKIC2, SLAMF1, SLAMF6, SLAMF7, SLIT1, SLIT2, SLPI, SMAD3, SMAGP, SMURF2, SOCS1, SOCS3, SOD1, SORT1, SP1, SPI1, SPN, SSTR1, SSTR2, STAT1, STAT3, SYK, TACR1, TAFA1, TAFA2, TAFA3, TAFA4, TANK, TAP1, TAP2, TAPBP, TAPBPL, TBP, TCF4, TCF7L2, TEC, TEK, TGFB1, TGFBR1, TGFBR2, TGFBR3, THAP12, THBS1, THRA, THRB, TICAM1, TICAM2, TIE1, TIMP1, TIMP2, TIMP3, TIMP4, TK2, TLR1, TLR10, TLR2, TLR3, TLR4, TLR5, TLR6, TLR7, TLR8, TLR9, TNF, TNFAIP3, TNFRSF10A, TNFRSF10B, TNFRSF10C, TNFRSF10D, TNFRSF11A, TNFRSF11B, TNFRSF12A, TNFRSF13B, TNFRSF13C, TNFRSF14, TNFRSF17, TNFRSF18, TNFRSF19, TNFRSF1A, TNFRSF1B, TNFRSF21, TNFRSF25, TNFRSF4, TNFRSF6B, TNFRSF8, TNFRSF9, TNFSF10, TNFSF11, TNFSF12, TNFSF13, TNFSF13B, TNFSF14, TNFSF15, TNFSF18, TNFSF4, TNFSF8, TNFSF9, TP53, TRAF3, TRIM22, TRIM27, TRIM46, TRIM5, TRIM69, TRPC4AP, TUBB, UBA1, UBR1, UBXN1, ULBP1, ULBP2, VCAM1, VCAN, VEGFA, VIM, VTN, WNT5A, XCL1, XCR1, ZAP70, ZC3HAV1
Column: 41525_2017_13_MOESM4_ESM.xlsx-Table_S7-Unnamed_5; 41525_2017_13_MOESM4_ESM.xlsx-Table_S7-Unnamed_8; 41525_2017_13_MOESM4_ESM.xlsx-Table_S7-Unnamed_17; 41525_2017_13_MOESM4_ESM.xlsx-Table_S7-Unnamed_20; 41525_2017_13_MOESM4_ESM.xlsx-Table_S7-Unnamed_42; and 1 more
Caption: treated with targeted therapy and immune checkpoint blockade, respectively (Fig. 1a, b, Supplementary Table **S1A-B**)  Supplemental Tables S1-S7

Paper: PMC5557036
